Paper: PMC12335671
Gene lists read by software from the paper's tables and supplementary files (Rummagene). Names were converted to human gene symbols, whatever the organism studied; row order is not kept.

Column: main.nxml-Table_1-Gene_target
Genes (5): S1PR2, FADS2, PPARG, SCN2A, FADS1

Column: mmc2.xlsx-ST2a-Table_S2a_Genes_identified_from_TWAS_results_mapped_to_drug_targets
Genes (12): ABCC2, CPN1, ABCB11, S1PR2, FADS3, PPARG, VEGFA, FLT1, APOE, ALDH2, MYH7B, SCN2A

Column: mmc2.xlsx-ST3-Table_S3_List_of_all_212_putative_genes_and_corresponding_lines_of_evidence_supporting_each
Genes (190): TRIM5, CWF19L1, EIF2AK4, UHRF2, DDX42, TM6SF2, CXCL9, ABO, APOE, SCN2A, ABCB11, FCGR2A, PIGV, SYTL1, MYH7B, TMEM147, PPM1K, ZNF682, BHLHE40, KLF10, TRAK2, VEGFA, CATSPERT, ZNF250, IFI27, PPARG, JAZF1, NIPAL1, ERI1, SLC30A10, TMEM268, APOH, MTTP, SOX7, PPP1R3B, APBA3, B3GAT3, CUTC, NIF3L1, RALY, RAB3IL1, FADS1, ADAM22, TNFSF10, GPAM, SEC31B, WHRN, HSCB, STRADA, CRIM1, RPL8, UPF1, RP1L1, NPC1, PDZD7, MERTK, PDE4C, SLF2, FLT1, TP53INP2, HKDC1, EPHA2, TRPC4AP, ACSS2, STAP2, NCK1, EFCAB6, PEPD, MAP1LC3A, CPN1, HAPLN4, OSGIN1, ZNF93, CD276, IL38, IL1RN, ATP13A1, LRRC14, TMEM237, MAFB, CASP8, GATAD2A, PNPLA5, BRAP, BORCS8, PNPLA3, HEPHL1, CPS1, TRIB1, TXNL4B, HSD17B13, DNAJC22, PRAG1, KRT18, PACSIN2, PCOLCE2, GPR83, YJEFN3, CIDEB, IRS1, MLXIPL, SLC2A2, HIF1AN, TRPS1, PPP1R16A, MAP3K1, HP, FTO, DHODH, PARVG, ZNF7, DNMBP, NECAB3, S1PR2, BEST1, MAU2, HPR, P2RX7, ELOVL3, TMEM87B, GOT1, ABCC2, ANPEP, SERPINA1, ALDH2, IL1R2, ZNF253, PIK3R2, RECQL4, ABCB4, TTLL12, COBLL1, CEBPG, SOAT2, EFHD1, TCF7L2, VSTM5, BLOC1S2, KRT8, MPV17L2, CCDC47, TSSK6, ORM2, AFF1, PSMC5, COMMD5, PLEC, ICAM2, FADS3, PMFBP1, AKNA, NT5DC4, ACTR1A, FADS2, APOL3, GPT, SORT1, ZNF251, ZFTRAF1, TMEM161A, SHROOM3, MLXIP, CSKMT, ZC3H8, PLIN1, GTF2IRD1, MTARC1, FLACC1, NKX2-3, SAMM50, PCCB, TMEM258, ODF1, CHEK2, PAQR9, ZNF34, HNF1A, PANX1, LPAR2, TM4SF1, OGFRL1, TTLL1, KIFC2, HOMER3, PPP6R2, ITCH, ERLIN1, PRPF19, RORA, TTC28

Column: mmc2.xlsx-ST4-Table_S4_Significant_P_2_03x10-7_genetically_predicted_gene_expression_and_colocalization_in_48_GTEx_v7_tissues
Genes (132): NCK1, ZNF251, PCOLCE2, PNPLA5, EPHA2, HEPHL1, DNMBP, CASP8, NT5DC4, IRS1, LRRC14, RP1L1, SLC2A2, ZNF34, TMEM237, MYH7B, BORCS8, ICAM2, CATSPERT, CHEK2, PIK3R2, COMMD5, B3GAT3, TTC28, APBA3, CSKMT, PCCB, PPP1R16A, TSSK6, ACSS2, CCDC47, PSMC5, STAP2, HOMER3, FADS3, ERI1, CXCL9, PARVG, ITCH, BLOC1S2, TMEM258, PPP6R2, MAU2, PAQR9, ACTR1A, GPT, RAB3IL1, LPAR2, TRPC4AP, C11orf97, ERLIN1, PACSIN2, MAP1LC3A, GOT1, HP, ABCC2, SLF2, NIPAL1, SAMM50, RECQL4, COBLL1, ODF1, DHODH, PRPF19, BEST1, WHRN, GPAM, HIF1AN, FLACC1, MERTK, FADS1, PPM1K, PMFBP1, TCF7L2, TM6SF2, ZFTRAF1, MPV17L2, LBHD1, P2RX7, IL1RN, ABCB4, ZC3H8, CPN1, TMEM87B, ATP13A1, ZNF250, NKX2-3, STRADA, PNPLA3, IL38, AKNA, GPR83, BRAP, KRT8, PEPD, KRT18, KIFC2, HSCB, NIF3L1, EFCAB6, CUTC, PANX1, EIF2AK4, PDE4C, HAPLN4, PDZD7, SCN2A, PLEC, GATAD2A, RPL8, AFF1, HSD17B13, ZNF93, TXNL4B, NPC1, TMEM268, NECAB3, YJEFN3, TP53INP2, TRAK2, HPR, IFI27, ADAM22, MLXIP, TTLL12, CWF19L1, GTF2IRD1, RALY, FADS2, UPF1, ZNF7, TTLL1

Column: mmc2.xlsx-ST4-Unnamed_1
Genes (131): NPC1, TMEM268, CASP8, ATP13A1, STRADA, ICAM2, BLOC1S2, TMEM258, GOT1, RECQL4, ADAM22, HEPHL1, MPV17L2, EPHA2, EFCAB6, DNMBP, PDZD7, ZNF34, PMFBP1, ZC3H8, TCF7L2, GPT, CXCL9, PACSIN2, P2RX7, IFI27, GTF2IRD1, IL38, B3GAT3, KIFC2, CATSPERT, HAPLN4, ZNF251, NIF3L1, HSD17B13, RPL8, PEPD, EIF2AK4, SAMM50, PAQR9, COBLL1, PPP1R16A, NIPAL1, KRT8, HIF1AN, NKX2-3, TMEM237, HP, AKNA, TTC28, AFF1, PCOLCE2, ERI1, PNPLA5, CWF19L1, SLF2, BORCS8, MERTK, GPAM, YJEFN3, HSCB, CCDC47, RAB3IL1, RP1L1, FLACC1, PCCB, HPR, ABCC2, ACSS2, MYH7B, TTLL12, ZNF93, MLXIP, STAP2, PNPLA3, ACTR1A, LRRC14, LPAR2, TMEM87B, CUTC, FADS3, GPR83, HOMER3, NCK1, NT5DC4, PARVG, ZNF250, TXNL4B, CSKMT, PIK3R2, MAP1LC3A, RALY, TRAK2, ABCB4, NECAB3, PANX1, CPN1, PDE4C, UPF1, TSSK6, ZFTRAF1, PPP6R2, TTLL1, CHEK2, IRS1, PLEC, TRPC4AP, COMMD5, SCN2A, FADS2, DHODH, TP53INP2, S1PR2, SLC2A2, BEST1, PSMC5, BRAP, ODF1, KRT18, ZNF7, FADS1, WHRN, PPM1K, GATAD2A, PRPF19, MAU2, ITCH, IL1RN, TM6SF2, APBA3, ERLIN1

Column: mmc2.xlsx-ST6-Table_S6_Information_on_all_57_drug-gene_pairs_DILI_Drug_induced_liver_injury
Genes (15): FADS3, ABCC2, S1PR2, PPARG, FADS2, FADS1, VEGFA, APOE, APOC3, CPN1, ABCB11, ALDH2, MYH7B, SCN2A, FLT1
